Gene lists read by software from the paper's tables and supplementary files (Rummagene). Names were converted to human gene symbols, whatever the organism studied; row order is not kept.

Genes (8): FIS1, MFF, MFN1, MFN2, OPA1, SDHA, TIMM23, TOMM20
Column: 41419_2025_7878_MOESM1_ESM.pdf-0-Unnamed_0

Paper: PMC12279937
